Paper: PMC11625509
Gene lists read by software from the paper's tables and supplementary files (Rummagene). Names were converted to human gene symbols, whatever the organism studied; row order is not kept.

Column: MCO2-5-e70027.nxml-TABLE_2-Genes
Genes (5): GJA4, GNA14, MAP3K3, CCM2, PIK3CA
